Paper: PMC12223435
Gene lists read by software from the paper's tables and supplementary files (Rummagene). Names were converted to human gene symbols, whatever the organism studied; row order is not kept.

Column: mmc2.docx-0-Genes
Genes (4): BGLAP SPP1 BMP2 GAPDH
